Paper: PMC4662009
Gene lists read by software from the paper's tables and supplementary files (Rummagene). Names were converted to human gene symbols, whatever the organism studied; row order is not kept.

Column: 12711_2015_173_MOESM1_ESM.docx-0-Gene_name
Genes (21): OPTC, SPATA2, KCNA2, IMPG1, ALOX15B, DDX19A, NOS1AP, WNT5B, EXOSC6, CELA2A, RARA, PDPR, SLC16A4, SFT2D1, MPC1, FMOD, LAX1, GLG1, SMARCE1, MYO6, TMEM88
